Paper: PMC10956721
Gene lists read by software from the paper's tables and supplementary files (Rummagene). Names were converted to human gene symbols, whatever the organism studied; row order is not kept.

Column: v319.xml-Table_2A-Gene_Symbol
Genes (14): NNT ESRRG ECHDC2 RDH12 CYRIA PSPH CT55 ALG9 NPR3 KIF11 PGD CRYAB UCHL1 TTL

Column: v319.xml-Table_2B-Gene_Symbol
Genes (19): PLPP3 PTPN18 PTGER3 PTEN MCTP2 SLC5A3 ZFP36L1 FGL2 COL4A5 CISH TFPI IGF1 LPIN1 SLC22A3 ADRB2 MRPS6 IGFBP5 SLC16A7 RUNDC1

Column: v319.xml-Table_3A-Gene_Symbol
Genes (16): HK1 S100A12 UCHL1 JAZF1 SLAMF8 C19orf12 CES1 CDH1 ANXA1 CLEC5A VEGFC NPR3 RASAL3 CRYAB RBM47 ADA2

Column: v319.xml-Table_3B-Gene_Symbol
Genes (17): CHODL CISH POSTN FAT1 PTEN HCAR1 MCTP2 SULT1B1 PTGER3 DGKB RNF19B RUNDC1 ZFP36L1 LPIN1 ADRB2 ACVR1C EIF4EBP1
